Paper: PMC2518486
Gene lists read by software from the paper's tables and supplementary files (Rummagene). Names were converted to human gene symbols, whatever the organism studied; row order is not kept.

Column: 2348.nxml--Gene_name
Caption: Only the INS, ICOS, and HLA variants showed an association with IAA titers (**Table 4**)  Initial IAA titers and type 1 diabetes susceptibility loci genotypes0HLA-DQB1*0302/0201Lymphotoxin-αInsulinPTPN22IL-2 Ra (CD25)IFIH1Fc receptor-like 3C6orf118CAPSLCTLA4CD28ICOSVDRTLR2KIR 2DS3TCF7L2SLC30A8HHEXLOC387761EXT2ERBB2PTPN2SH2B3C12Orf30CLEC16A
Genes (17): C6orf118 CAPSL CD28 CLEC16A CTLA4 ERBB2 EXT2 HHEX ICOS IFIH1 PTPN2 PTPN22 SH2B3 SLC30A8 TCF7L2 TLR2 VDR

Column: 2348.nxml--Gene
Genes (18): C6orf118 CAPSL CD28 CLEC16A CTLA4 ERBB2 EXT2 HHEX HLA-DQB1 ICOS IFIH1 PTPN2 PTPN22 SH2B3 SLC30A8 TCF7L2 TLR2 VDR
